Gene lists read by software from the paper's tables and supplementary files (Rummagene). Names were converted to human gene symbols, whatever the organism studied; row order is not kept.

Genes (14): CCL5, IL17A, IL6, IL2, CCL2, IL13, IL5, IL10, IL9, IL3, IL4, CCL3, CCL11, CCL4
Column: 41598_2020_Article_67563.nxml--Cytokine
Caption: though cytokine levels were enriched in CIMVs-MSC as compared to the parental MCS (Table **1**)  Cytokine analysis of MSCs and CIMVs-MSCs contentIL-1βIL-2IL-3IL-4IL-5IL-6IL-9IL-10IL-12(p40)IL-13IL-17CCL11G-CSFGM-CSFCCL2CCL3CCL4CCL5TNF-α

Paper: PMC7330035
